Source: Rummagene, which extracts columns of genes from supplementary tables. Genes are given as human symbols even where the study used another organism, and not in the table's order.

Genes (83): ABCC1 ALOX15 ARHGEF3 AXIN1 BRAP CADPS CALN1 CARMIL1 CDH10 CDK6 CLC CNOT4 CREB5 CRTC3 CTSZ CTTNBP2 DAP DNAJC5 DNM3 EFNA5 EIF4G3 ELP1 EPX FGF12 FLT3 GDPD1 GRM3 GSE1 GTF3C1 H2BC4 HBM HLCS IL17RD IL33 IQGAP2 JMJD1C KANK1 KCNIP4 KCNQ3 LARP4B LPAR1 LPO LRRC8D MAPK8IP3 MPO MPP7 MRPS17 NLRP12 NRXN3 NT5C3A OR51B5 P2RY2 PACRG PHF24 PKD1L1 PKP2 PLAUR PRG3 PRICKLE4 RAI14 RNF39 RNPEPL1 SAMSN1 SDK1 SGCZ SH2B3 SIRT3 SMAD3 SPTA1 STK32B TAOK1 TEC THEM6 TMEM121B TPD52L1 TRIM58 TTC22 TUBB1 USP10 VAV1 WDR24 ZNF423 ZNF831
Column: 41467_2025_59525_MOESM4_ESM.xlsx-Data_3-Unnamed_15

Genes (84): ABCC1 ACKR2 ADH7 AFG3L2 ALDH2 ALDH8A1 ANK1 ARHGEF3 ARK2N ASTN2 ATP5F1A ATP5F1E ATXN2 BRAP C6orf15 CARMIL1 CCL26 CDK6 CELF2 CFAP251 CREB5 CRTC3 CSF3 CSMD1 CTSZ DNM3 FAM53B FLT3 FMN1 GSDMB H1-6 H3C3 H4C3 HBS1L HECTD4 HK1 IKZF3 IL33R IQGAP1 JMJD1C KIRREL3 LARP4B LDB2 LST1 LYST MDGA2 ME3 MED24 MICB MYO16 NELFCD NFKB1 NFKBIL1 NLRP12 NRBF2 NT5C3A PADI4 PHETA1 PLAUR PSMB9 PSMD3 REEP3 RNF185 RPH3A SCGN SLC17A1 SLC17A2 SLC17A3 SPTA1 STARD13 SYMPK TAP2 TENM2 THRB TMEM116 TRIM38 TRIM58 TTLL4 TUBB1 UTP4 VPS4A ZNF398 ZNF831 ZPBP2
Column: 41467_2025_59525_MOESM4_ESM.xlsx-Data_5-Unnamed_8

Paper: PMC12059119
